Source: Rummagene, which extracts columns of genes from supplementary tables. Genes are given as human symbols even where the study used another organism, and not in the table's order.

Genes (45): BCL6, CCL2, CCR7, CCR8, CD163, CD19, CD2, CD3D, CD3E, CD68, CD79A, CD86, CD8A, CD8B, CTLA4, FOXP3, GATA3, GZMB, HAVCR2, HLA-DPA1, HLA-DPB1, HLA-DQB1, HLA-DRA, IL10, IL13, IL17A, IL21, IRF5, KIR2DL1, KIR2DL3, KIR2DL4, KIR2DS4, KIR3DL1, KIR3DL2, KIR3DL3, LAG3, MS4A4A, PDCD1, STAT1, STAT3, STAT4, STAT5A, STAT5B, STAT6, VSIG4
Column: aging-12-103798-s002..docx-0-Gene_markers
Caption: Strong associations were found between NK cells, Treg cells, T-cell exhaustion and TILRR expression (**Supplementary Table 1**)

Paper: PMC7732299
